Paper: PMC12209049
Gene lists read by software from the paper's tables and supplementary files (Rummagene). Names were converted to human gene symbols, whatever the organism studied; row order is not kept.

Column: PCMR-38-0-s005.csv--Unnamed_0
Genes (731): A2M, ABCA1, ABCA10, ABCA5, ABCA7, ABCA8, ABCB5, ABCG1, ABLIM1, ACACB, ACAT2, ACLY, ACSL3, ACSS1, ACSS2, ACSS3, ACTL6A, ADAM11, ADAM9, ADAMTS13, ADISSP, AFAP1L1, AGT, AKAP1, ALG3, ALS2CL, AMER1, AMOTL2, ANKRD27, ANKRD30BL, AP1G2, APOBEC3B, APOC1, APOD, APOE, ARHGAP27, ARHGAP33, ARHGAP8, ARMC6, ARRDC4, ARVCF, ASB4, ASIC1, ASPM, ATM, ATOSA, ATP10A, ATP1B1, ATP2B4, ATP2C1, ATP6V0A4, ATP6V0B, ATP8A1, ATP8B3, AZGP1, B4GALNT3, B4GALT5, BAIAP2L1, BAZ2B, BBLN, BCCIP, BCL2A1, BDH1, BICDL1, BRCA2, BRME1, BRSK2, BTBD19, BTG2, BZW2, C12orf76, C16orf89, C1orf21, C1orf54, C21orf58, C5, C8orf82, CA11, CABLES1, CACNA2D4, CACNB4, CADPS, CALCOCO1, CAMKK1, CAPN5, CAPS, CARD8, CASP10, CATSPER2, CBLB, CBX5, CBX7, CCN1, CCPG1, CD22, CDCA7, CDH19, CDH2, CDH4, CDHR1, CDK1, CDKN1A, CDKN2A, CDKN2C, CDYL, CDYL2, CEACAM1, CEACAM19, CENATAC, CENPK, CEP126, CEP43, CFAP91, CFH, CFLAR, CGN, CHGB, CIAO2A, CITED1, CKAP2, CLDN1, CLEC2B, CLEC2D, CLUH, CNIH3, CNPPD1, COL16A1, COL4A1, COL4A2, COL5A2, COPB2, CPEB2, CPNE5, CREB5, CRIP2, CSAD, CST2, CTNNA2, CTSK, CXCL1, CXCL8, CXCR4, CYP1A1, CYP26B1, CYP2U1, CYP39A1, CYP4V2, CYP7B1, DBN1, DCAF16, DCHS1, DDX21, DDX31, DENND2B, DGKI, DGLUCY, DHCR24, DHCR7, DHX37, DISC1, DKC1, DKK1, DLC1, DLGAP5, DLX1, DLX2, DMBT1, DMKN, DNAAF11, DNAAF5, DNAH1, DNAH14, DNAH9, DNAI3, DNAJB14, DNASE2B, DPY19L2, DRC2, DTNA, DTX1, DUS1L, DUSP7, DVL3, DYRK1B, DYRK3, E2F4, ECHDC2, EEFSEC, EFCAB13, EGLN1, EGR1, EIF2B5, EIF4A2, EIF4G1, EIF4H, ELOVL6, ENC1, ENG, ENPP5, EPHA4, EPHB1, EPHX1, ERBB2, ETFB, ETNK2, ETS1, EXTL1, F2R, F8, FADS2, FAM111A, FAM120C, FAM227A, FASN, FAXDC2, FBLN1, FBN1, FBN2, FBXL5, FBXO45, FCGR2A, FCGR2B, FCRLA, FCRLB, FDFT1, FGFRL1, FJX1, FKBP11, FKBP4, FMO4, FMOD, FOS, FOSB, FOSL1, FOXF2, FREM1, FRY, FSTL1, FTSJ3, FXYD3, FYTTD1, GAA, GADD45A, GALNT14, GALNT2, GANAB, GARIN1A, GCNT2, GCNT3, GEMIN5, GEN1, GFM1, GLUL, GNG11, GNG4, GOLGA8A, GOLGA8B, GPATCH4, GPR155, GPR161, GPRIN3, GYG1, H1-2, H2AC6, H2BC12, H2BC21, H2BC5, H4C8, HDHD5, HEPH, HES6, HHAT, HJURP, HMGA1, HMGCL, HMGCR, HMGCS1, HNRNPM, HOXB6, HPN, HSD17B7, HSPA2, HSPA6, HYOU1, IDI1, IDUA, IFI6, IFITM10, IFITM3, IFRD2, IFT80, IGFBP3, IGFBP5, IGFN1, IGIP, IGSF11, IKZF4, IL13RA2, IL1RAP, IMP4, INKA2, INO80D, INPP1, INSIG1, IQGAP2, IQGAP3, IRF3, IRGQ, ITGAX, ITGB5, ITLN2, JADE2, JADE3, JUN, KCNAB1, KCNC3, KCNH1, KCNN4, KCNQ4, KIAA1217, KIF14, KIF18B, KIRREL1, KLF4, KLKB1, KNL1, LAD1, LAMA1, LAMA3, LAMB3, LATS2, LCP1, LDLR, LDLRAD3, LEPR, LIMD2, LIN7A, LMNA, LMTK1, LOC400499, LPAR2, LPXN, LRATD2, LRP2, LRRC56, LRRC59, LSAMP, LSG1, LSMEM1, LSS, LYNX1, LYPLAL1, LYRM9, M6PR, MAFF, MAP1A, MAP1B, MAP3K12, MARS2, MAST4, MAT2A, MBOAT2, MBP, MCOLN3, MDM2, MDM4, MEX3A, MGAM2, MIA, MLLT1, MMP2, MOGS, MOSPD1, MPZ, MR1, MRPL3, MRTO4, MSH5, MSMO1, MTHFS, MTMR11, MUC19, MUC5B, MVD, MVK, MXD3, MYBBP1A, MYC, MYO10, MYO15B, MYO1B, MYO5B, MYO5C, MYORG, MYRF, MZF1, N4BP2L2, NAA15, NARS2, NCAM1, NCK2, NCLN, NDC80, NDRG1, NEDD9, NEK2, NEK6, NEURL1B, NFASC, NHERF1, NHLRC3, NIBAN2, NID1, NIPAL2, NIPAL3, NLE1, NMD3, NOC2L, NOL3, NOL6, NOLC1, NOP58, NPHP1, NPTX2, NR4A3, NRROS, NSDHL, NSG1, NT5DC1, NUCLEOLIN, NUDT16, OAS2, OPRD1, OR2C3, PA2G4, PABPC1L, PAEP, PAG1, PAK1IP1, PARM1, PBX1, PBXIP1, PCCB, PCDH1, PCDHB5, PCLO, PCMTD1, PCNX2, PCSK1, PCYT2, PDGFB, PDIA5, PDIA6, PDLIM4, PES1, PFKFB2, PFKFB3, PGAP1, PGGHG, PGM2L1, PHEX, PHLDA3, PIF1, PIK3CB, PIK3IP1, PIK3R4, PKDCC, PLA1A, PLA2G4C, PLA2G6, PLB1, PLEKHA6, PLEKHB1, PLEKHH2, PLSCR1, PLXNA1, PLXNB3, PLXND1, PMP22, PNPLA7, PNRC1, PODNL1, POLR1G, POLR3D, POLR3E, POLR3G, POP1, POR, POU3F1, PPFIA4, PPM1F, PPP1CB, PRCD, PRDM7, PRICKLE2, PRMT1, PRSS33, PRUNE2, PSMD2, PTPRN, PTPRU, PWP2, PYCR1, QPRT, QRICH2, QSOX2, RAB26, RAB3C, RAB7A, RABGAP1L, RAI14, RASAL1, RCAN1, RCBTB2, RCC1, REPS2, RFNG, RGL1, RGS1, RIC3, RIOK1, RIOX2, RIPK4, RLBP1, RMDN2, RNF125, RO60, RPIA, RPS20, RPS27L, RRP12, RRP9, RSPH3, RTL5, RUBCNL, RUNDC3A, RUVBL1, RYK, RYR1, S100A13, S100B, S100PBP, SANBR, SAPCD2, SARAF, SCARA3, SCARB1, SCCPDH, SCD, SCG2, SCG3, SCRN1, SDC2, SDCCAG8, SEC24D, SEMA3A, SEPTIN4, SERPINA5, SERPINF1, SERPINI1, SERTAD4, SESN1, SESN3, SEZ6L2, SFI1, SGK1, SHANK1, SHISA2, SKA1, SLC12A1, SLC13A4, SLC16A4, SLC16A6, SLC17A9, SLC18A1, SLC1A5, SLC25A16, SLC25A25, SLC25A27, SLC25A45, SLC26A2, SLC26A4, SLC26A6, SLC29A1, SLC2A1, SLC2A10, SLC2A11, SLC2A6, SLC34A3, SLC35F2, SLC37A3, SLC39A14, SLC5A6, SLF2, SLFN11, SLX4IP, SMARCA2, SMARCA4, SMG5, SMIM14, SMS, SNPH, SOD3, SORL1, SPC25, SPRY3, SPTA1, SPTBN4, SQLE, SREBF2, SRF, SRGAP3, SSRP1, STAT2, STC1, STEAP3, STK32B, STKLD1, STRC, STS, STXBP2, SULF2, SULT1A1, SULT1C2, SULT2A1, SUN2, SUOX, SV2A, SYCP2, SYN3, SYNGR2, SYTL2, TACC3, TBL1X, TBX2, TCFL5, TCN1, TCTN1, TEAD4, TEF, TF, TFG, TFPI, TGFA, TGFBRAP1, THBS1, THNSL2, THRA, THSD4, TIMP1, TK2, TLE2, TM7SF2, TMEM134, TMEM163, TMEM170B, TMEM255A, TMEM86A, TMEM91, TMEM97, TMT1A, TMX4, TNFRSF21, TOB1, TOMM40, TOMM70, TOP1MT, TP53INP1, TPBG, TPD52L1, TPT1, TRABD, TRIM62, TRIM66, TRMT61A, TRMT9B, TRPM3, TRPM8, TSC22D1, TSGA10, TTLL12, TTLL6, TUBB4A, UACA, UBAP1L, UBE2C, UGCG, UMPS, UNC13A, UST, VARS1, VCL, VGF, VMAC, VPS35L, VPS53, VWA5A, VWDE, VWF, WARS1, WDR18, WDR3, WDR77, WWC1, XXYLT1, ZBTB25, ZBTB37, ZDBF2, ZIC2, ZIC4, ZMYM6, ZNF10, ZNF121, ZNF33A, ZNF432, ZNF471, ZNF528, ZNF541, ZNF577, ZNF585B, ZNF611, ZNF652, ZNF667, ZNF721, ZNF736, ZNF783, ZNF787, ZNF790, ZNF83, ZNF837, ZNF850

Column: PCMR-38-0-s005.csv--Gene
Genes (733): A2M, ABCA1, ABCA10, ABCA5, ABCA7, ABCA8, ABCB5, ABCG1, ABLIM1, ACACB, ACAT2, ACLY, ACSL3, ACSS1, ACSS2, ACSS3, ACTL6A, ADAM11, ADAM9, ADAMTS13, ADISSP, AFAP1L1, AGT, AKAP1, ALG3, ALS2CL, AMER1, AMOTL2, ANKRD27, ANKRD30BL, AP1G2, APOBEC3B, APOC1, APOD, APOE, ARHGAP27, ARHGAP33, ARHGAP8, ARMC6, ARRDC4, ARVCF, ASB4, ASIC1, ASPM, ATM, ATOSA, ATP10A, ATP1B1, ATP2B4, ATP2C1, ATP6V0A4, ATP6V0B, ATP8A1, ATP8B3, AZGP1, B4GALNT3, B4GALT5, BAIAP2L1, BAZ2B, BBLN, BCCIP, BCL2A1, BDH1, BICDL1, BRCA2, BRME1, BRSK2, BTBD19, BTG2, BZW2, C12orf76, C16orf89, C1orf21, C1orf54, C21orf58, C5, C8orf82, CA11, CABLES1, CACNA2D4, CACNB4, CADPS, CALCOCO1, CAMKK1, CAPN5, CAPS, CARD8, CASP10, CATSPER2, CBLB, CBX5, CBX7, CCN1, CCPG1, CD22, CDCA7, CDH19, CDH2, CDH4, CDHR1, CDK1, CDKN1A, CDKN2A, CDKN2C, CDYL, CDYL2, CEACAM1, CEACAM19, CENATAC, CENPK, CEP126, CEP43, CFAP91, CFH, CFLAR, CGN, CHGB, CIAO2A, CITED1, CKAP2, CLDN1, CLEC2B, CLEC2D, CLUH, CNIH3, CNPPD1, COL16A1, COL4A1, COL4A2, COL5A2, COPB2, CPEB2, CPNE5, CREB5, CRIP2, CSAD, CST2, CTNNA2, CTSK, CXCL1, CXCL8, CXCR4, CYP1A1, CYP26B1, CYP2U1, CYP39A1, CYP4V2, CYP7B1, DBN1, DCAF16, DCHS1, DDX21, DDX31, DENND2B, DGKI, DGLUCY, DHCR24, DHCR7, DHX37, DISC1, DKC1, DKK1, DLC1, DLGAP5, DLX1, DLX2, DMBT1, DMKN, DNAAF11, DNAAF5, DNAH1, DNAH14, DNAH9, DNAI3, DNAJB14, DNASE2B, DPY19L2, DRC2, DTNA, DTX1, DUS1L, DUSP7, DVL3, DYRK1B, DYRK3, E2F4, ECHDC2, EEFSEC, EFCAB13, EGLN1, EGR1, EIF2B5, EIF4A2, EIF4G1, EIF4H, ELOVL6, ENC1, ENG, ENPP5, EPHA4, EPHB1, EPHX1, ERBB2, ETFB, ETNK2, ETS1, EXTL1, F2R, F8, FADS2, FAM111A, FAM120C, FAM227A, FASN, FAXDC2, FBLN1, FBN1, FBN2, FBXL5, FBXO45, FCGR2A, FCGR2B, FCRLA, FCRLB, FDFT1, FGFRL1, FJX1, FKBP11, FKBP4, FMO4, FMOD, FOS, FOSB, FOSL1, FOXF2, FREM1, FRY, FSTL1, FTSJ3, FXYD3, FYTTD1, GAA, GADD45A, GALNT14, GALNT2, GANAB, GARIN1A, GCNT2, GCNT3, GEMIN5, GEN1, GFM1, GLUL, GNG11, GNG4, GOLGA8A, GOLGA8B, GPATCH4, GPR155, GPR161, GPRIN3, GYG1, H1-2, H2AC6, H2BC12, H2BC21, H2BC5, H4C8, HDHD5, HEPH, HES6, HHAT, HJURP, HMGA1, HMGCL, HMGCR, HMGCS1, HNRNPM, HOXB6, HPN, HSD17B7, HSPA2, HSPA6, HYOU1, IDI1, IDUA, IFI6, IFITM10, IFITM3, IFRD2, IFT80, IGFBP3, IGFBP5, IGFN1, IGIP, IGSF11, IKZF4, IL13RA2, IL1RAP, IMP4, INKA2, INO80D, INPP1, INSIG1, IQGAP2, IQGAP3, IRF3, IRGQ, ITGAX, ITGB5, ITLN2, JADE2, JADE3, JUN, KCNAB1, KCNC3, KCNH1, KCNN4, KCNQ4, KIAA1217, KIF14, KIF18B, KIRREL1, KLF4, KLKB1, KNL1, LAD1, LAMA1, LAMA3, LAMB3, LATS2, LCP1, LDLR, LDLRAD3, LEPR, LIMD2, LIN7A, LMNA, LMTK1, LOC400499, LPAR2, LPXN, LRATD2, LRP2, LRRC56, LRRC59, LSAMP, LSG1, LSMEM1, LSS, LYNX1, LYPLAL1, LYRM9, M6PR, MAFF, MAP1A, MAP1B, MAP3K12, MARS2, MAST4, MAT2A, MBOAT2, MBP, MCOLN3, MDM2, MDM4, MEX3A, MGAM2, MIA, MLLT1, MMP2, MOGS, MOSPD1, MPZ, MR1, MRPL3, MRTO4, MSH5, MSMO1, MT-ND5, MTHFS, MTMR11, MUC19, MUC5B, MVD, MVK, MXD3, MYBBP1A, MYC, MYO10, MYO15B, MYO1B, MYO5B, MYO5C, MYORG, MYRF, MZF1, N4BP2L2, NAA15, NARS2, NCAM1, NCK2, NCLN, NDC80, NDRG1, NEDD9, NEK2, NEK6, NEURL1B, NFASC, NHERF1, NHLRC3, NIBAN2, NID1, NIPAL2, NIPAL3, NLE1, NMD3, NOC2L, NOL3, NOL6, NOLC1, NOP58, NPHP1, NPTX2, NR4A3, NRROS, NSDHL, NSG1, NT5DC1, NUCLEOLIN, NUDT16, OAS2, OPRD1, OR2C3, PA2G4, PABPC1L, PAEP, PAG1, PAK1IP1, PARM1, PBX1, PBXIP1, PCCB, PCDH1, PCDHB5, PCLO, PCMTD1, PCNX2, PCSK1, PCYT2, PDGFB, PDIA5, PDIA6, PDLIM4, PES1, PFKFB2, PFKFB3, PGAP1, PGGHG, PGM2L1, PHEX, PHLDA3, PIF1, PIK3CB, PIK3IP1, PIK3R4, PKDCC, PLA1A, PLA2G4C, PLA2G6, PLB1, PLEKHA6, PLEKHB1, PLEKHH2, PLSCR1, PLXNA1, PLXNB3, PLXND1, PMP22, PNPLA7, PNRC1, PODNL1, POLR1G, POLR3D, POLR3E, POLR3G, POP1, POR, POU3F1, PPFIA4, PPM1F, PPP1CB, PRCD, PRDM7, PRICKLE2, PRMT1, PRSS33, PRUNE2, PSMD2, PTPRN, PTPRU, PWP2, PYCR1, QPRT, QRICH2, QSOX2, RAB26, RAB3C, RAB7A, RABGAP1L, RAI14, RASAL1, RCAN1, RCBTB2, RCC1, REPS2, RFNG, RGL1, RGS1, RIC3, RIOK1, RIOX2, RIPK4, RLBP1, RMDN2, RNF125, RO60, RPIA, RPS20, RPS27L, RRP12, RRP9, RSPH3, RTL5, RUBCNL, RUNDC3A, RUVBL1, RYK, RYR1, S100A13, S100B, S100PBP, SANBR, SAPCD2, SARAF, SCARA3, SCARB1, SCCPDH, SCD, SCG2, SCG3, SCRN1, SDC2, SDCCAG8, SEC24D, SEMA3A, SEPTIN4, SERPINA5, SERPINF1, SERPINI1, SERTAD4, SESN1, SESN3, SEZ6L2, SFI1, SGK1, SHANK1, SHISA2, SKA1, SLC12A1, SLC13A4, SLC16A4, SLC16A6, SLC17A9, SLC18A1, SLC1A5, SLC25A16, SLC25A25, SLC25A27, SLC25A45, SLC26A2, SLC26A4, SLC26A6, SLC29A1, SLC2A1, SLC2A10, SLC2A11, SLC2A6, SLC34A3, SLC35F2, SLC37A3, SLC39A14, SLC5A6, SLF2, SLFN11, SLX4IP, SMARCA2, SMARCA4, SMG5, SMIM14, SMS, SNPH, SOD3, SORL1, SPC25, SPRY3, SPTA1, SPTBN4, SQLE, SREBF2, SRF, SRGAP3, SSRP1, STAT2, STC1, STEAP3, STK32B, STKLD1, STRC, STS, STXBP2, SULF2, SULT1A1, SULT1C2, SULT2A1, SUN2, SUOX, SV2A, SYCP2, SYN3, SYNGR2, SYTL2, TACC3, TBL1X, TBX2, TCFL5, TCN1, TCTN1, TEAD4, TEF, TF, TFG, TFPI, TGFA, TGFBRAP1, THBS1, THNSL2, THRA, THSD4, TIMP1, TK2, TLE2, TM7SF2, TMEM134, TMEM163, TMEM170B, TMEM255A, TMEM86A, TMEM91, TMEM97, TMT1A, TMX4, TNFRSF21, TOB1, TOMM40, TOMM70, TOP1MT, TP53INP1, TPBG, TPD52L1, TPT1, TRABD, TRIM62, TRIM66, TRMT61A, TRMT9B, TRPM3, TRPM8, TSC22D1, TSGA10, TTLL12, TTLL6, TUBB4A, UACA, UBAP1L, UBE2C, UGCG, UMPS, UNC13A, UST, VARS1, VCL, VGF, VMAC, VPS35L, VPS53, VWA5A, VWDE, VWF, WARS1, WDR18, WDR3, WDR77, WWC1, XXYLT1, ZBTB25, ZBTB37, ZDBF2, ZIC2, ZIC4, ZMYM6, ZNF10, ZNF117, ZNF121, ZNF33A, ZNF432, ZNF471, ZNF528, ZNF541, ZNF577, ZNF585B, ZNF611, ZNF652, ZNF667, ZNF721, ZNF736, ZNF783, ZNF787, ZNF790, ZNF83, ZNF837, ZNF850

Column: PCMR-38-0-s007.csv--Human_gene_symbol
Genes (53): ABCA1, ABCA5, ACSL3, AGT, AMOTL2, APOE, ASPM, ATP8A1, BTBD19, BTG2, CCN1, CDK1, CDKN1A, CDKN2C, CFLAR, CKAP2, COL16A1, CPEB2, DGKI, DGLUCY, EGR1, EPHX1, ERBB2, ETS1, FSTL1, GAA, IFT80, INKA2, KIAA1217, LCP1, LIMD2, MAP1B, MCOLN3, MDM2, MEX3A, MYC, NOC2L, PAG1, PBXIP1, PDIA6, PHLDA3, PMP22, PYCR1, S100B, SESN3, SFI1, SLC18A1, SPC25, SYTL2, TFPI, TMX4, TP53INP1, WDR3
